Paper: PMC5789090 (part 3 of 3)
Source: Rummagene, which extracts columns of genes from supplementary tables. Genes are given as human symbols even where the study used another organism, and not in the table's order.

Column: 41598_2018_20210_MOESM4_ESM.xlsx-All_Four-Unnamed_0
Caption: S4
Genes (208): TAF7, SEH1L, TMEM51, SERTAD1, NUP43, PTX3, ZFP36, DDR1, FOXO1, AFF4, TNF, HSP90AA1, CERS5, ETF1, TOR3A, GADD45A, ALG9, SLCO4A1, SLC39A6, BORCS6, TGIF1, PDE4B, KIAA0232, FITM2, RPS20, PABPN1, NFIL3, CXCL8, SDC4, CISH, HSPA13, NAB1, HNRNPF, ICAM1, ETNK1, IKBKB, FOSL2, ORC3, ZFP36L1, PELO, ARID5A, ADM, SAT1, NFKBIA, PFKFB3, SPRY2, RNF19B, CH25H, PURA, RCAN1, SIRT1, ZNF347, IL1R1, LITAF, DSE, BAMBI, SOCS3, CEBPD, MCL1, EXOSC3, UQCC3, ZCCHC8, PLK3, SUGP2, ETS2, RMP64, KLF10, KBTBD4, ELL2, ATF4, VMP1, TNFRSF12A, FBXO33, ATG101, ATF3, ZFYVE16, HK2, SKI, MAFB, DDX28, LSM10, MCM2, IER2, ACTR5, SELP, APPBP2, LRRC47, ULK1, MT1A, IL6ST, CREM, CDKN2AIP, HERPUD1, SWSAP1, PSPC1, EPHA1, EPM2AIP1, KLF4, FSTL3, COMMD3, TMEM260, SMARCAD1, HS3ST1, TMEM216, GCH1, HAPSTR1, HSPH1, OSMR, HTR2A, GEMIN7, RGS1, MED7, ERRFI1, GADD45B, ARG2, TTC31, MT2A, TIFA, JUNB, DDIT3, ARL4C, TOB1, C12orf76, TSLIG2, MRPL43, ISG20L2, JMJD1C, SERTAD3, PCF11, CTH, IER3, MAPK14, SPSB1, NEDD9, SNAI1, IRF1, SIK1, SLC7A5, EGR1, TUBB4B, HMOX2, UBC, NDEL1, TIPARP, CD83, IER5L, ZNF436, NFKBIZ, ZFAND5, COL1A2, MYC, TXNIP, GRHL1, ZNF691, NDFIP2, CDAN1, SAV1, BAG3, MAPK1IP1L, CARD6, TSC22D2, JUND, EGR3, SLC2A3, ZC3HC1, FOXC1, BTG2, MRPS34, RTF1, UBL3, ZBTB10, CD14, MBD4, RIPK2, ZNF263, TRIB1, KLHL9, CEBPA, FAHD1, MCTP1, PHLDA1, SOCS2, PYGO2, PRKD2, STX6, TMBIM1, RP9, UBE2Q2, USE1, PRDM4, ADAMTS4, IER5, CENATAC, SPRY4, BHLHE40, TMEM126B, TFPI2, DUSP5, UBE2J1, GJA1, NKTR, NDST2, CEBPB, EPHA2, IRF2BP2, IL6, TSPAN14, TOPORS
